Paper: PMC3395060
Gene lists read by software from the paper's tables and supplementary files (Rummagene). Names were converted to human gene symbols, whatever the organism studied; row order is not kept.

Column: v1.xml-Table_2-Biomarker
Genes (6): CCL2 CCL5 CXCL10 CXCL9 IL13 IL17A
